Paper: PMC11958769
Source: Rummagene, which extracts columns of genes from supplementary tables. Genes are given as human symbols even where the study used another organism, and not in the table's order.

Column: 41408_2025_1245_MOESM1_ESM.pdf-1-ABL1
Genes (23): ABRAXAS1 ACVR1B AKT1 AKT2 AKT3 ALK AMER1 ANKRD26 APC AR ARAF ARID1A ARID1B ARID2 ASXL1 ATM ATR ATRX AURKA AURKB AURKC AXIN1 AXIN2

Column: 41408_2025_1245_MOESM1_ESM.pdf-1-CREBBP
Genes (22): CRLF2 CSF1R CSF3R CTCF CTNNA1 CTNNB1 CUX1 CXCR4 CYLD DAXX DDR2 DDX41 DICER1 DNM2 DNMT3A DOT1L EED EGFR EGLN1 ELANE EP300 EPAS1

Column: 41408_2025_1245_MOESM1_ESM.pdf-1-GRIN2A
Genes (21): HGF HNF1A HOXB13 HRAS HSP90AA1 ID3 IDH1 IDH2 IGF1R IKZF1 IKZF3 IL7R INHBA IRF4 JAK1 JAK2 JAK3 KAT6A KDM5C KDM6A KDR

Column: 41408_2025_1245_MOESM1_ESM.pdf-1-NOTCH1
Genes (22): NOTCH2 NOTCH3 NPM1 NRAS NSD1 NTHL1 NTRK1 NTRK2 NTRK3 PAK3 PALB2 PAX5 PBRM1 PDGFRA PDGFRB PHF6 PIK3CA PIK3R1 PIK3R2 PIM1 PLCG1 PMS1

Column: 41408_2025_1245_MOESM1_ESM.pdf-1-SMARCA4
Genes (21): SMARCB1 SMC1A SMC3 SMO SOCS1 SOX2 SOX9 SPOP SRC SRSF2 STAG2 STAT3 STAT5B STK11 SUFU SUZ12 TAL1 TCF3 TERT TET2 TGFBR2

Column: 41408_2025_1245_MOESM1_ESM.pdf-2-B2M
Genes (25): BAP1 BCL2 BCL2L1 BCL6 BCOR BCORL1 BCR BIRC3 BLM BRAF BRCA1 BRCA2 BRIP1 BTK CALR CARD11 CBL CBLB CBLC CCND1 CCND3 CCNE1 CD79A CD79B CDC73

Column: 41408_2025_1245_MOESM1_ESM.pdf-2-EPHA3
Genes (28): EPHA5 ERBB2 ERBB3 ERBB4 ERG ESR1 ETNK1 ETV6 EXO1 EZH2 FANCA FANCC FANCD2 FANCE FANCF FANCG FAS FBXW7 FGF4 FGF6 FGFR1 FGFR2 FGFR3 FGFR4 FH FLCN FLT3 FLT4

Column: 41408_2025_1245_MOESM1_ESM.pdf-2-KEAP1
Genes (27): KIT KMT2A KMT2B KMT2C KMT2D KRAS LRP1B MAP2K1 MAP2K2 MAP2K4 MAP3K1 MAP3K14 MAPK1 MCL1 MDM2 MDM4 MED12 MEF2B MEN1 MET MITF MLH1 MPL MSH2 MSH3 MSH6 MTOR

Column: 41408_2025_1245_MOESM1_ESM.pdf-2-PMS2
Genes (28): POLD1 POLE POT1 PPM1D PPP2R1A PRDM1 PRKAR1A PRKDC PRPF8 PRSS1 PTCH1 PTEN PTPN11 RAC1 RAD21 RAD50 RAD51 RAD51C RAD51D RAF1 RB1 RET RHEB RHOA RIT1 RNF43 ROS1 RUNX1

Column: 41408_2025_1245_MOESM1_ESM.pdf-2-TMEM127
Genes (17): TNFAIP3 TNFRSF14 TP53 TRAF3 TSC1 TSC2 TSHR U2AF1 U2AF2 UBA1 VHL WT1 XPO1 XRCC2 XRCC3 ZNF217 ZRSR2

Column: 41408_2025_1245_MOESM1_ESM.pdf-3-CDH1
Genes (10): CDK12 CDK4 CDK6 CDKN2A CDKN2B CDKN2C CEBPA CHEK1 CHEK2 CIC

Column: 41408_2025_1245_MOESM1_ESM.pdf-3-FOXL2
Genes (11): FUBP1 GALNT12 GATA1 GATA2 GATA3 GEN1 GNA11 GNAQ GNAS GNB1 GREM1

Column: 41408_2025_1245_MOESM1_ESM.pdf-3-MUTYH
Genes (11): MYC MYCL MYCN MYD88 NBN NF1 NF2 NFE2 NFE2L2 NFKBIA NKX2-1

Column: 41408_2025_1245_MOESM1_ESM.pdf-3-SAMD9
Genes (11): SAMD9L SDHA SDHAF2 SDHB SDHC SDHD SETBP1 SETD2 SF3B1 SMAD2 SMAD4
